Paper: PMC13732750
Gene lists read by software from the paper's tables and supplementary files (Rummagene). Names were converted to human gene symbols, whatever the organism studied; row order is not kept.

Column: CPR-9999-e70292-s001.docx-4-Gene
Genes (10): BMI1 CBL CCND2 HMGA2 LMO2 MN1 PRDM16 SETBP1 TET2 TP53
